Paper: PMC9311911
Source: Rummagene, which extracts columns of genes from supplementary tables. Genes are given as human symbols even where the study used another organism, and not in the table's order.

Column: biology-11-00950.nxml--Gene_Symbol
Caption: In total, 45 ferroptosis-related DEGs were found, including 15 upregulated and 30 downregulated genes (**Table 4**)  Intersection of the DEGs and ferroptosis-related genesCSGPX4DPP4ANO6NCF2OXSR1RPL8EIF2AK4TP53ALOX12G6PDELAVL1BECN1SLC7A5KLHL24SLC1A4CDO1ALOXE3ANGPTL7JUNSOCS1NOX4NOS2CDKN2ATSC22D3MUC1AURKACHAC1NQO1TP63GPT2AIFM2MT3ACSF2EGFRGDF15ALOX12BMIOXNNMTTFCEBPGRRM2AKR1C1PROM2DDIT4
Genes (45): TF, CDO1, EIF2AK4, PROM2, CHAC1, OXSR1, ALOX12, NCF2, EGFR, MIOX, SLC1A4, MT3, GPT2, TSC22D3, BECN1, NNMT, MUC1, ALOXE3, JUN, ANGPTL7, ALOX12B, RPL8, AKR1C1, RRM2, GPX4, KLHL24, G6PD, DPP4, ANO6, AURKA, ELAVL1, SLC7A5, GDF15, AIFM2, NOS2, TP63, CS, CEBPG, TP53, NOX4, DDIT4, NQO1, ACSF2, CDKN2A, SOCS1
